Paper: PMC8155208
Gene lists read by software from the paper's tables and supplementary files (Rummagene). Names were converted to human gene symbols, whatever the organism studied; row order is not kept.

Column: 41598_2021_90755_MOESM1_ESM.xlsx-uni_Cox-Univariate_Cox_hazards_regression_analysis_of_the_ceRNA_network_genes
Caption: Supplementary Information
Genes (41): ADRB1 CCDC137 CCNA2 CCNE1 CCT6A CDC7 CEP55 COL1A1 COL4A4 COL5A2 COL7A1 CPS1 DBF4 DEPDC1 E2F2 E2F7 EGLN3 ESCO2 FAM184A FKBP3 GPI GPR37 IL22RA1 LMNB2 LOXL2 MYBL2 NFIX PLK4 PTGFRN PTHLH RACGAP1 RALGPS2 RCC2 SCAI SLC16A1 SMOC1 SPOCK1 STX1A TIMCC TTYH3 UBE2C
